Paper: PMC7804148
Gene lists read by software from the paper's tables and supplementary files (Rummagene). Names were converted to human gene symbols, whatever the organism studied; row order is not kept.

Column: 41598_2020_Article_80204.nxml--Discovery_set; 41598_2020_Article_80204.nxml--Unnamed_4
Caption: explore the expression patterns of the seven genes RDH5, RDH8, RDH10, RDH11, RDH12, RDH13, RDH1**4**  Expression of the identified genes in breast cancer samples form METABRIC and TCGA50% quantileRDH5RDH8RDH10RDH11RDH12RDH13RDH14
Genes (11): PLAC8, C7, C4A, C12orf57, BBS9, C3, C5, C2, C9, SUPT20H, C6

Column: 41598_2020_Article_80204.nxml--Gene
Genes (7): RDH12, RDH5, RDH8, RDH14, RDH10, RDH13, RDH11
